Paper: PMC2880997
Gene lists read by software from the paper's tables and supplementary files (Rummagene). Names were converted to human gene symbols, whatever the organism studied; row order is not kept.

Column: 1471-2407-10-227-S3.XLS-Working-Unnamed_1; 1471-2407-10-227-S5.XLS-Working-Unnamed_1
Caption: A total of 202 CpG sites, corresponding to 1**3**  Additional file 3202 CpG sites differentially methylated between normal and tumour tissues. Methylation status at 202 CpG loci differentially methylated between normal and tumour tissues and presence of repetitive element or single nucleotide polymorphisms within probes  Click here for file
Genes (123): CSF1R, SOX17, IGFBP3, SPP1, HLA-DPA1, WNT8B, KDR, VIM, EPHB6, MYOD1, PRSS50, ADCYAP1, NTSR1, NOD2, CDH13, TWIST1, MMP2, PALM2AKAP2, GSTM2, FLT3, GLI3, FLI1, NRG1, MMP9, CEACAM1, FGF5, TCF4, AGTR1, GABRB3, GML, MMP7, DLK1, NGF, S100A2, DES, DCC, AIM2, THY1, MOS, FLT4, FGF3, SFRP1, CCNA1, EPO, PEG10, VCAN, VAMP8, NEFL, CD34, SCGB3A1, PDE1B, ALK, NPY, MEST, EYA4, CAPG, TFPI2, SERPINB2, TBX1, TNFSF10, OPCML, DLC1, CCR5, CPA4, HLA-DPB1, ESR1, BMP4, HS3ST2, SGCE, KRT1, DAB2IP, CCKBR, GALR1, LMTK2, NOS3, MPO, CHGA, CCL3, ALOX12, GAS7, HCK, CDH11, PRSS1, ADAMTS12, TNFSF8, SRC, MST1R, PGR, PENK, WT1, TMEFF2, PI3, HTR1B, SERPINE1, ABCB4, TUSC3, FGFR1, IRAK3, RIPK3, COL1A2, ADGRE3, WNT2, RASGRF1, PTPRH, RBP1, EPHA7, BDNF, SLIT2, EPHA5, CHFR, LYN, NTRK3, HOXA5, CTLA4, MYH11, ERN1, HPN, MME, CYP1B1, SPI1, TGFB2, GLI2, SEZ6L

Column: 1471-2407-10-227-S3.XLS-Additional_File_3-Unnamed_1
Genes (126): SPI1, TGFB2, DCC, MME, CHFR, ADCYAP1, KDR, VCAN, LMTK2, CCR5, VAMP8, HPN, SFRP1, MOS, CD34, CHGA, ESR1, LMO1, EPHA7, EYA4, MMP7, ADGRE3, PALM2AKAP2, PRSS50, S100A2, FLI1, IGFBP3, CAPG, CPA4, HS3ST2, PENK, WNT8B, NPY, PRSS1, ADAMTS12, CYP1B1, SPP1, NTRK3, GLI3, EPHA5, AGTR1, RASGRF1, CSF1R, PGR, SERPINB2, DLK1, HCK, RIPK3, PTPRH, NRG1, MST1R, GAS7, NGF, CEACAM1, VIM, TNFSF10, FGF5, AIM2, MPO, NTSR1, NOD2, MMP2, GSTM2, NOS3, TMEFF2, CDH13, BDNF, LYN, WT1, ERN1, DAB2IP, FGF3, ABCB4, FLT4, MMP9, SCGB3A1, CTLA4, NEFL, CD40, IRAK3, SERPINE1, IFNG, DLC1, ALOX12, HLA-DPB1, SOX17, SLIT2, BMP4, PDE1B, MYH11, TWIST1, FLT3, TBX1, THY1, TCF4, WNT2, CDH11, SGCE, EPHB6, SEZ6L, GML, PI3, SRC, GABRB3, TFPI2, DES, TNFSF8, HLA-DPA1, EPO, RBP1, GALR1, CCNA1, GLI2, MEST, CCL3, KRT1, OPCML, HTR1B, MYOD1, COL1A2, CCKBR, PEG10, HOXA5, FGFR1, ALK, TUSC3

Column: 1471-2407-10-227-S5.XLS-Additional_file_5-Additional_file_5_Genes_differentially_methylated_between_CIMP-H_and_CIMP-L_their_known_functions_and_reported_methylation_in_cancers
Caption: to use array-based technology to enable comprehensive methylation profiling of CRC. A total of 1,**5**  Additional file 5112 genes differentially methylated between CIMP-H and CIMP-L. Known functions of 112 genes differentially methylated between CIMP-H and CIMP-L and their reported methylation in cancer and putative roles in gastrointestinal cancer  Click here for file
Genes (107): ALK, SPP1, CYP1B1, TWIST1, FGFR1, EYA4, TFPI2, CDH11, TUSC3, SLIT2, EPHB6, TMEFF2, TBX1, EPO, MMP9, CCR5, SRC, CHFR, DCC, BMP4, EPHA7, SFRP1, MEST, PENK, IGFBP3, FLI1, CTLA4, PI3, VAMP8, FLT4, DLC1, AGTR1, PDE1B, FLT3, CHGA, FGF3, NOS3, MMP2, GLI3, PALM2AKAP2, IFNG, WNT2, ABCB4, VCAN, TCF4, KDR, SPI1, WT1, ERN1, ADAMTS12, PRSS1, SCGB3A1, FGF5, NPY, SOX17, ADCYAP1, NEFL, DAB2IP, LMO1, IRAK3, VIM, OPCML, HCK, RBP1, NRG1, NTRK3, NOD2, DES, NGF, MYOD1, CDH13, PGR, MOS, EPHA5, GALR1, LMTK2, ESR1, CCNA1, THY1, PEG10, ALOX12, GAS7, MYH11, GLI2, WNT8B, CPA4, AIM2, NTSR1, RASGRF1, KRT1, GSTM2, GABRB3, COL1A2, CD40, RIPK3, HS3ST2, ADGRE3, HTR1B, CCKBR, SEZ6L, BDNF, TGFB2, DLK1, SGCE, MME, PTPRH, CEACAM1
